Paper: PMC11613821
Source: Rummagene, which extracts columns of genes from supplementary tables. Genes are given as human symbols even where the study used another organism, and not in the table's order.

Column: mmc2.xlsx-Sheet1-Gene_Symbol
Genes (87): MAGEF1, DUSP10, TAF1B, ZNF764, FUZ, GOLPH3L, ASPDH, ZNF205, THADA, GBF1, THAP3, NAB2, SPG7, BORCS7, ESAM, KHNYN, GIGYF2, CRISPLD1, ZNF568, WDR17, TLR1, MAP3K2, LETM2, RGL4, KRABD2, ANKRD11, DHRS12, PIGL, PRICKLE1, LRRC23, PEX14, ZNF324B, FMNL3, SPPL2B, YY1AP1, ZSCAN20, CTSK, APOBEC3G, PAK4, SNUPN, ATL1, UBE3C, GNAO1, MTMR10, VARS2, MLLT6, ZFAND2B, LRRC4B, BRD9, KLF12, PTPRF, SPSB2, STAT6, TM9SF2, PTPRN, DIPK1A, CCT3, OCIAD1, H4C8, NOL10, QKI, FAM131C, OMA1, SETD1B, SZT2, TSACC, ADCY4, CIROZ, ARNT, ODAD1, CBX7, KDM2B, C1QTNF6, TINF2, ZNF566, CCDC91, UGDH, BTG2, TM2D3, CYB5R3, PITX3, NFRKB, KLF16, AP1M1, NCOA1, THOC6, KCTD2

Column: mmc3.xlsx-Sheet1-Gene_Symbol
Genes (196): XRCC2, CD274, DECR2, DOCK10, DMBT1, ST6GAL2, ERVFRD-1, SLC9A3, OAT, CAPN15, PPM1J, BCR, TUBD1, PDCD6, TPGS1, AXIN1, BRD8, TXNDC5, BANP, FAM53B, EEF1E1, ZNF77, NKX1-2, C6orf52, GUCD1, LHPP, IL17RC, ZNF778, CRELD1, ASPDH, DISC1, ARHGDIG, RPS6KB1, CWF19L2, ABCC4, MIA2, RSPH14, PSD3, GPR107, NRCAM, SPACA4, HSD17B10, EIF3L, UBN2, IL17RE, RGS11, RERE, LUC7L2, NEDD9, GUCY1A2, CDC23, ABHD12, PLGRKT, MRPL28, SNAI3, ZDHHC4, SLC28A1, ATP2C2, RASA3, FGF1, NME4, ELOVL2, NINL, LRRC4B, DAGLB, RAB11FIP3, SYCP2L, SLC11A2, F3, TACC2, TMEM14C, HTRA1, GTF2IRD1, ACOT11, ZNF343, TNS1, SNX9, SLC44A3, YY1AP1, CYBA, ZC3H18, ANKRD12, KDELR2, CALM2, UPB1, HUWE1, SNRPD3, PITPNC1, NSMCE4A, ENTPD6, FAM13B, PARD3, ARMS2, BLOC1S5, PKD2L2, ACTN4, IL17C, TMEM255B, WWP2, ADORA2A, PRKX, ATE1, MOK, PAK1IP1, NHLRC4, MADCAM1, CSRNP2, RNLS, BMP6, USP20, HIPK2, SOWAHA, RIBC1, PREX1, PYGB, NME5, GNAZ, BTBD16, C14orf180, LETMD1, COBL, CHST15, FBXO42, JOSD2, MYOT, FDXR, ZNF557, SACK1E, ZNF469, SACK1H, EXOC4, CAMTA1, FANCD2, KIAA1549, MAPK15, DAP3, DGKB, PUF60, GFRA3, TCTN1, CA5A, FNBP1, RHOC, IFT54, DOCK8, CIDEC, ZC3HAV1L, WWOX, NDUFV2, RAB7A, GRID2IP, ZC3HAV1, BCOR, AHRR, PLEC, GCNT2, RAB36, PIK3R5, CAPZB, DENND2A, UGT8, BTLA, JAGN1, KLC1, PARP10, APP, FAM234A, SDHA, SPATA13, WASHC1, SCRIB, EXOC3, PDIA2, ZFPM1, PLEKHA1, LPP, MED13L, EPPK1, PTPRG, FADS6, GGT1, SULT2B1, VMP1, TMEM179, MVD, RPS6, PDCD1LG2, HVCN1, HELZ, GRIN2C, HS6ST1, SPECC1L, CABIN1, SMC1A, CD9, GAS6
